Paper: PMC13623855
Gene lists read by software from the paper's tables and supplementary files (Rummagene). Names were converted to human gene symbols, whatever the organism studied; row order is not kept.

Column: Table1.xlsx-S3-Supplementary_Table_3_Top_marker_genes_of_key_cell_states_used_for_downstream_analyses
Genes (48): EEF1G, HLA-DQA1, CSF1R, IGFLR1, CAPG, PMP22, CD9, DNAJB1, ENG, ATF3, CIAO2A, GPNMB, TMEM176B, SEPTIN7, MICOS13, LAIR1, LGMN, TNFSF13, ARHGAP18, ATP6V0C, ACP5, MICOS10, CTSL, MRC1, RNASEK, C1QC, CD81, HLA-DQB1, PEA15, NME2, DAB2, CIAO2B, ARL6IP1, PSMA6, SEPTIN2, FAM174C, PLD3, APOC1, TMEM176A, APOE, HLA-DRB5, BACC1, TRAPPC5, POLD4, SLCO2B1, MAN2B1, FPR3, TREM2

Column: Table1.xlsx-S3-Unnamed_1
Genes (47): TREM1, SOCS3, CSF3R, PLEK, PDE4B, PI3, SOD2, CXCR2, NFKBIA, H3-3A, SRGN, IL1RN, CXCL8, HLA-E, IL1B, IFITM1, HLA-A, ZFP36, SAT1, BTG2, FCGR3B, BCL2A1, IVNS1ABP, RNF149, CXCR1, IFITM2, PLAUR, G0S2, MXD1, TNFRSF10C, CMTM2, HCAR2, NAMPT, LCP2, HLA-C, TAGLN2, H3-3B, SLC25A37, ITM2B, HCAR3, OSM, KDM6B, PNRC1, LITAF, FTH1, PPP1R15A, JUNB

Column: Table1.xlsx-S3-Unnamed_2
Genes (50): F2R, LGALS1, IGFBP7, BGN, DCN, COL4A2, CALD1, ANTXR1, COL6A1, PDGFRA, COL4A1, PXDN, TPM2, COL3A1, POSTN, C1S, MXRA5, COL5A2, THY1, RARRES2, COL1A2, CDH11, FSTL1, COL6A2, MMP2, LOXL2, NNMT, COL6A3, PLAT, EFEMP2, SERPINF1, SERPING1, COL12A1, PCOLCE, CFH, A2M, MXRA8, LAMA4, VCAN, TCF4, AEBP1, EMILIN1, CTSK, COL5A1, C11orf96, MFGE8, COL1A1, SPARC, C1R, SULF1

Column: Table1.xlsx-S3-Unnamed_3
Genes (46): CDCA7, FOXQ1, AZGP1, NOTUM, AXIN2, TRAF5, LARGE2, COL9A3, KCNMB4, ZKSCAN1, MARCKSL1, NMNAT3, SOX4, PRAP1, KIF12, PROX1, PTK7, RNF43, SOX9, SMOC2, APCDD1, NKD1, HOXA9, GRB7, DPEP1, SAXO5, RBP1, LGR5, ZNRF3, PMEPA1, PERP, BMP4, KRT23, PHLDA1, TESC, ASCL2, PRSS22, H3-3A, SP5, LIME1, MLXIPL, DACH1, CD46, PLEKHB1, GPX2, KLK6

Column: Table1.xlsx-S3-Unnamed_4
Genes (49): FAM177A1, MAFF, NR4A1, JUND, DNAJA1, FOS, JUNB, BTG2, NFKBIA, CD69, XCL1, MYADM, ZFP36, NR4A3, CCNH, TUBB4B, SERTAD1, HSP90AB1, CD81, PPP1R15A, CCL4L2, CSRNP1, FOSB, TNFAIP3, CXCR4, REL, KDM6B, RGCC, IER5, TSC22D3, GADD45B, IER2, ZC3H12A, TENT5C, RGS1, DUSP2, CCL4, ZNF331, UBE2S, DUSP5, SRGN, NFKBIZ, NR4A2, HSP90AA1, DUSP1, GZMK, DNAJB1, TNFSF9, AREG

Column: Table1.xlsx-S3-Unnamed_5
Genes (50): MCAM, COL3A1, EHD2, NOTCH3, A2M, SPARC, MEF2C, CAV1, CAVIN1, CAVIN3, SPARCL1, MFGE8, IGFBP7, EDNRA, BGN, LHFPL6, TBX2, MAP1B, MYLK, VIM, PPP1R14A, MGP, SERPING1, COL6A1, COL14A1, ADAMTS1, PDLIM3, TAGLN, COL6A2, CSRP2, COL1A2, COL4A1, COL4A2, COL1A1, LGALS1, C11orf96, RGS5, STOM, FRZB, CRIP2, HEYL, COL18A1, FN1, CALD1, MYL9, TPM2, ACTA2, PDGFRB, ISYNA1, GUCY1B1

Column: Table1.xlsx-S4-Unnamed_4
Genes (10): IL1B, MIF, IL1RN, VEGFA, TNF, TGFB1, IL1A, PDGFB, IFNG, MMP9

Column: Table1.xlsx-S4-Unnamed_5
Genes (20): LTBR, TGFBR2, ITGB3, IL1RAP, TGFBR1, APP, RECK, ITGAV, TGFBR3, ACVRL1, ITGB1, PDGFRA, GPC1, EGFR, ENG, CD44, IL1R1, ACKR3, LRP1, IFNGR1

Column: Table1.xlsx-S6-Unnamed_7
Genes (37): CHEK1, OPRD1, KDR, GABBR1, HRH1, ESR1, FAAH, EHMT2, MAPK14, PTGS2, RARG, ARFGAP1, CCKAR, CCR5, RHOA, HIF1A, MAOA, PRKCQ, DNM1, ADORA3, DNMT1, MMP3, MMP13, MAPK8, KEAP1, FASN, MET, KCNMA1, MTOR, TRPV1, BCL2, SMO, F2R, AR, PTGFR, AURKB, XPO1

Column: Table1.xlsx-S8-Supplementary_Table_8_Integrated_prioritization_of_candidate_target_genes
Genes (30): PFKFB3, VEGFA, PDGFRA, MMP14, FGFR1, STAT3, SMAD3, SPP1, IL1RN, IL1B, RELA, IL10, EGFR, IL1R1, AREG, TNF, TNFAIP3, HIF1A, MMP9, CXCR2, IL10RB, ICAM1, CXCR4, JUNB, NCAM1, IL1RAP, PDGFB, BCL2A1, CXCL8, TGFB1
